Paper: PMC10580633
Source: Rummagene, which extracts columns of genes from supplementary tables. Genes are given as human symbols even where the study used another organism, and not in the table's order.

Column: 12967_2023_4549_MOESM4_ESM.xlsx-Sheet1-Table_S1_42_lysosomal_storage_disorder_associated_genes
Caption: cohorts. First, targeted panel sequencing data were generated to identify LSD germline variants in **4**  Additional file 4: Table S1. Forty-two Lysosomal storage disorder-associated genes
Genes (42): CTNS NPC1 ARSA GNPTAB CTSK MAN2B1 NAGLU IDS GNS GAA MANBA SMPD1 LAMP2 SGSH CLN3 AGA FUCA1 GNPTG GLB1 CTSA NAGA MCOLN1 LIPA ASAH1 HYAL1 GALNS HGSNAT HEXA NPC2 SUMF1 IDUA GLA GM2A NEU1 PSAP GBA1 GUSB HEXB ARSB TPP1 GALC PPT1

Column: 12967_2023_4549_MOESM4_ESM.xlsx-Sheet1-Unnamed_1
Caption: cohorts. First, targeted panel sequencing data were generated to identify LSD germline variants in **4**  Additional file 4: Table S1. Forty-two Lysosomal storage disorder-associated genes
Genes (25): PSAP IDUA ARSA HEXB MANBA GLB1 MCOLN1 GALNS PPT1 GBA1 GNS GALC GM2A HEXA FUCA1 CTNS AGA CLN3 GLA GNPTAB IDS GAA CTSA TPP1 GUSB

Column: 12967_2023_4549_MOESM6_ESM.xlsx-Sheet1-Unnamed_4
Caption: 37. Specific information on individual variants found in PDAC are listed in Additional file **6**  Additional file 6: Table S3. Pathogenic variants identified in the Korean PDAC and normal control
Genes (21): GALC HGSNAT HEXB NAGLU NPC1 GLB1 GNPTAB TPP1 MAN2B1 GAA SGSH IDUA GUSB HYAL1 SMPD1 SUMF1 HEXA MCOLN1 GNPTG ARSA PSAP
